Source: Rummagene, which extracts columns of genes from supplementary tables. Genes are given as human symbols even where the study used another organism, and not in the table's order.

Genes (19): CHAF1A, EIF2S1, EIF4A2, GAPDH, MCM7, POLD1, POLR2A, POLR2C, PPP1CC, RFC2, RPL3, RPL4, RPS14, RPS15A, RPS19, RPS27A, RPSA, UBE2D1, ZNF280A
Column: Table_2.docx-0-Gene
Caption: SYBR Green I (Applied Biosystems). The primers used in the reactions are listed in **Table S2**  Click here for additional data file

Genes (41): ARIH2, BARD1, BMI1, BRCA1, BTBD1, CBL, CDC20, DCAF13, FANCL, FZR1, GEMIN5, KAT2B, MDM2, MKRN3, MNAT1, NEDD4L, PELI1, PLRG1, PRPF19, PRPF4, RASD2, RNF216, SART1, SKP2, SMURF1, SMURF2, SNRNP40, STAMBP, STUB1, SYVN1, TAF5, TBL3, TEP1, TRIM21, TRIM5, UBE3C, UBR5, WDR12, WDR3, WDR83, ZMIZ1
Column: Table_5.docx-0-E3GENE
Caption: ligases with middle-confidence interactions and 36 predicted E3 ligases with low-confidence interactions were determined (**Table S5**)  Click here for additional data file

Paper: PMC9428494
